Paper: PMC4427900
Gene lists read by software from the paper's tables and supplementary files (Rummagene). Names were converted to human gene symbols, whatever the organism studied; row order is not kept.

Column: v1.xml-Table_1-Gene_Symbol
Genes (60): ADTRP, ANKRD36B, ASF1B, ASPM, BCL2A1, BUB1B, CCNA1, CDC25C, CDC6, CDCA3, CDCA8, CDKN3, CENPE, CKAP2L, CST1, DEPDC1, DHFR, DKK1, ESPL1, EZH2, FANCA, FANCI, GABBR2, GINS2, GPR39, GPRC5A, IL33R, KIF4A, LPXN, MCM10, MEST, MKI67, MT1F, MT1X, NAV3, NCAPG, NRG1, NRIP3, NUF2, PBK, PDLIM5, PDSS1, PHF19, PNO1, POLE2, POLR3G, PRC1, PRRX1, RGS4, SERPIND1, SGO2, SHCBP1, SKA3, SLC7A5, SPDL1, STC2, SULT1B1, TGFBI, TPX2, TRIO

Column: v1.xml-Table_2-Gene_Symbol
Genes (42): A2M, ADGRF5, AQP1, BGN, CCL2, CD200, CD34, COL3A1, DEPP1, EBF3, EFNA1, ENPP2, FLRT2, FUCA1, FXYD6, GJA4, GPR146, GPRC5B, GYPC, HTR2B, LEPR, LIMCH1, MAN1C1, MATN2, MGP, MYO5C, NHLRC3, PDGFD, PRND, RAMP2, RBP1, RCAN2, SAMD12, SEMA6A, SORT1, SULF1, THSD7A, TIMP3, TMEM140, TNFSF10, TXNIP, VIPR1
